Gene lists read by software from the paper's tables and supplementary files (Rummagene). Names were converted to human gene symbols, whatever the organism studied; row order is not kept.

Genes (366): ABCA8 ACTA2 ACTG2 ADAM12 ADAP2 ADCY3 ADCY7 ADGRG6 AFF2 AGL AGTR1 AIF1 ALDH1A1 AMD1 ANGPTL2 ANO1 ANTXR1 APOD AQP1 ARHGEF16 ARHGEF4 ARID3A ARNT2 ASCL2 ASTE1 ATP2C2 ATP8B4 BCAR3 BCL6 BCORL1 BHLHE40 BHLHE41 BIN1 BMP1 BMP5 BMPER C4BPB CA4 CADM3 CASK CASP1 CBLB CBR1 CCDC102B CCL8 CCND2 CD248 CDA CDCP1 CDH11 CDO1 CEBPA CFB CFD CHN1 CLC CLDN1 CLDN16 CLDN3 CLDN5 CLIC3 CNNM4 COL17A1 COL1A1 COL1A2 COL21A1 COL6A1 COL6A2 COL6A3 CORO2A CPS1 CRH CRIP2 CSNK2A2 CST6 CTSC CXCL14 CXCR6 CYBB CYP11A1 CYP19A1 CYP1B1 CYP26A1 CYP2J2 CYSLTR1 CYTL1 DCP2 DIO2 DLX5 DPT DPYSL3 DSP DUSP1 EBI3 EFHD1 EFNB1 EGFL6 EGLN3 ELF3 ENG ENPP1 ENPP2 ENTPD1 EPS8L1 ERO1A F13A1 F3 FAM184A FANCE FAP FBLN5 FCER1G FGF7 FKBP2 FKBP5 FLNB FLT1 FLT4 FLVCR2 FMNL1 FMOD FOLR2 FOS FOSB FSTL3 FXYD3 GADD45G GASK1B GATM GCLM GFOD2 GHR GLRX GM2A GOT1 GPX3 GREM2 GRN GSE1 GSTA3 GUCA2A GUCY1A1 HACL2 HAPLN1 HES1 HEXB HGF HIGD1B HILPDA HK2 HMGB3 HPCAL1 HSD17B1 HSD3B1 HSPA6 HTRA1 IER5 IGF1 IGSF3 IGSF6 IL1R2 IL1RAP IL33R INHA INHBA INSIG1 INSL4 ISL1 ITGA5 JUNB JUP KCNK3 KIF2A KIT KL KLF4 KRT81 LAD1 LAIR2 LAMA2 LAMC3 LCP1 LDHA LDHB LEP LHB LIMD1 LRRC1 LY6G6C LYN LYPD3 LYVE1 MAF MAFF MAN1C1 MAP1LC3C MFAP5 MFGE8 MID1 MIF MLPH MMP1 MMP11 MRTFB MS4A4A MSC MTMR4 MXI1 MXRA5 MYOF NCF2 NDN NDRG1 NEK11 NES NEURL1 NLRP2 NNMT NOS3 NPL NR2F1 NRCAM NREP NRIP1 NT5E NTRK2 NUCB2 OBSCN OCRL OLAH P3H2 P4HA1 PAK3 PAM PAMR1 PAPPA2 PAPSS2 PCOLCE PDGFD PDGFRA PDLIM4 PDPN PFKP PHLDB1 PHYHIP PIK3CB PIR PKNOX2 PKP2 PLAAT3 PLCL2 PLEC PLEKHA6 PLTP PMAIP1 PMP22 PPL PRG2 PRKAR1A PROCR PROM1 PRRG1 PRRX1 PRSS8 PSG2 PSG6 PSG9 PTGER2 PTPRD QPCT QSOX1 RAB17 RAB25 RARRES2 RASL12 RASSF7 RCAN1 RENBP RFK RGL1 RGS10 RIMS3 S100A14 S100A6 SASH1 SCARB1 SCD SCN9A SCNN1B SELENOP SEMA4C SEMA7A SERPINB9 SERPINE1 SERPINF1 SFXN3 SH3BGRL SH3BP5 SH3PXD2A SIGLEC6 SIPA1L1 SLAMF1 SLC11A1 SLC16A10 SLC16A3 SLC19A3 SLC1A1 SLC22A3 SLC26A2 SLC27A2 SLC2A1 SLC2A3 SLC35F2 SLC6A8 SLC7A4 SLC7A7 SLCO2A1 SLCO2B1 SLIT2 SNX10 SOD1 SPAG4 SPP1 SPTLC3 SREBF1 SRI SRPX SRPX2 STEAP4 STS SYDE1 SYNPO2L TAGLN TBXAS1 TCF21 TECR TFAP2A TFPI TGFB1 TIMP4 TKT TMEM176A TMEM45A TNFAIP2 TPBG TREM1 TREML2 TRIM24 TRIM29 TRIP10 TUBA4A TXNRD1 VCAM1 VSIG4 VTCN1 WFDC1 WFS1 WLS WNT2 WNT5A ZBTB16 ZC2HC1A ZCCHC2 ZNF175 ZNF185 ZNF614
Column: pone.0165849.s004.xlsx-DEGs-Gene_Symbol
Caption: DEGs, of which 212 were up-regulated in PE and 157 down-regulated genes in PE (**S1 Table**)  The 369 preeclampsia differentially expressed genes (DEGs) identified by the meta-analysis.(XLSX)  Click here for additional data file

Paper: PMC5089765
